Paper: PMC11367809
Source: Rummagene, which extracts columns of genes from supplementary tables. Genes are given as human symbols even where the study used another organism, and not in the table's order.

Column: 12870_2024_Article_5538.nxml-Table_1-Bacterial_code_1
Genes (7): KRT7, C2, KRT10, KRT14, KRT16, KRT9, KRT15

Column: 12870_2024_Article_5538.nxml-Table_1-Bacterial_code_2
Genes (9): SUPT20H, C3, C6, C7, C12orf57, C9, C5, PLAC8, C4A
